Source: Rummagene, which extracts columns of genes from supplementary tables. Genes are given as human symbols even where the study used another organism, and not in the table's order.

Genes (7): IFNG, BHLHE40, STAT5A, CD4, TNF, STAT1, STAT4
Column: JO2023-9303632.nxml--Descriptions
Caption: strongly linked to 12 T cell markers in lung adenocarcinomas using the TIMER database (**Table 2**)  Correlation analysis between FGF11 and T cell gene markers using the TIMER dataCorTh1STAT4STAT1TNFIFNGTh1-likeBHLHE40CD4Th2STAT5ATregResting treg

Paper: PMC10219772
